Paper: PMC6393705
Source: Rummagene, which extracts columns of genes from supplementary tables. Genes are given as human symbols even where the study used another organism, and not in the table's order.

Column: main.nxml--Gene
Caption: for 5 s, and 60°C for 30 s. The primer sequences are listed in **Table 1**  Real-Time PCR PrimersDUSP10SPRED1PTPN9PTPN7PIK3R2
Genes (5): DUSP10, PIK3R2, PTPN7, PTPN9, SPRED1
